Paper: PMC3789755 (part 2 of 3)
Source: Rummagene, which extracts columns of genes from supplementary tables. Genes are given as human symbols even where the study used another organism, and not in the table's order.

Column: pone.0075682.s006.xlsx-Sheet1-gene_symbol
Caption: difference in expression during the transition from NPCs to neurons (168 increased; 121 decreased) (**Table S4**)  Differentially expressed genes during transition from NPCs to neurons. Genes that significantly changed in expression during transition from NPCs to neurons for TIPS4 and TIPS4-C5 in descending order of log-fold change.(XLSX)  Click here for additional data file
Genes (281): ABCA7, ACKR1, ADCY1, ADCY5, ADGRG2, AGAP2, ALPL, ANKRD29, ANLN, APBA1, ARFGEF3, ARHGAP11A, ARRDC4, ASF1B, ASPHD1, ATAD2, ATP2B2, ATP8A2, AURKA, AURKB, BICDL1, BIRC5, BLM, BRIP1, BUB1, BUB1B, CA10, CACNA1A, CACNA1B, CADM2, CADM3, CALY, CARMIL2, CARMIL3, CATSPERG, CCNA2, CCNB1, CCNB2, CDC20, CDC25C, CDC45, CDC6, CDCA2, CDCA5, CDCA7, CDCA8, CDH1, CDH3, CDH9, CELF4, CELF6, CENPE, CENPF, CENPU, CHAF1A, CHGB, CHRM2, CHST1, CKMT1A, CKS1B, CLN6, CLSPN, CNMD, CNTN1, COL2A1, CPED1, CPZ, CSMD2, CYYR1, DAZL, DCLK1, DEPDC1B, DIO3, DISP2, DLGAP5, DMKN, DNA2, DNAJC6, DNM3, DOC2B, DPPA4, DRD2, DUSP6, DUSP8, E2F7, E2F8, EPS8L2, ERCC6L, ERVMER34-1, ESCO2, ESPL1, ESPN, EXO1, FAIM2, FAM111B, FANCD2, FANCI, FBXO2, FLT1, FOXD3, FOXM1, GABBR2, GABRA3, GABRG2, GALNT14, GINS1, GINS2, GINS4, GNAO1, GPR155, GRIK5, GRM4, GTSE1, H2AX, H2AZ1, HECW1, HELLS, HES3, HJURP, HMGA2, HMGB2, HMMR, HRK, HSF4, HSPA12A, INAVA, IQSEC3, JADE2, JPH3, JPH4, KCNK5, KIF11, KIF14, KIF18B, KIF1A, KIF20A, KIF23, KIF2C, KIF4A, KIFC1, KIFC2, KNL1, KRT19, L1TD1, LARGE2, LHFPL4, LIG1, LIN28A, LMTK3, MAPT, MAST1, MCM3, MCM5, MDGA1, MELK, MGST1, MIS18BP1, MKI67, MMP17, MMP24, MYBL2, MYT1L, NAT16, NCAPH, NDC80, NDRG4, NEUROG2, NGFR, NPTXR, NR4A3, NRXN2, NRXN3, NSG2, NTM, NTNG1, NTRK3, NUSAP1, ORC1, PCLAF, PCLO, PCSK1, PCSK1N, PDIA2, PIF1, PIK3CD, PLA2G3, PLK4, PLPPR2, PLXNA4, POLA2, POLE2, POLR3G, PPFIA2, PPL, PPP1R1B, PPP2R2C, PRODH, PRSS8, PSD2, PTPN5, PTPRN, PTTG1, RAD51, RAD54L, RALGPS1, RAP1GAP2, RBFOX3, REEP1, RET, RPS6KL1, RRM2, RUNDC3B, SACK1D, SALL4, SCAMP5, SCG3, SCN2A, SCN3B, SDIM1, SEMA4A, SEMA6B, SEZ6, SEZ6L2, SH3BP5, SH3GL2, SHISA7, SHISA9, SKA1, SKA3, SLC17A7, SLC24A3, SLC37A1, SLC7A8, SMC4, SNAP25, SNAP91, SNPH, SPAG5, SPC24, SPINT1, SPNS2, SPON2, SPTBN4, STC2, STMN4, STXBP1, SUSD4, SV2C, SYN1, SYN3, SYP, SYT3, SYT4, SYT5, SYT7, TACC3, TC2N, TEAD4, TEDC2, TERT, TICRR, TIMELESS, TK1, TMEM151A, TMEM63C, TMOD2, TNFRSF11A, TNFSF11, TPPP, TPX2, TRIM71, TRIP13, TSPAN7, TTC9B, TUBB4A, UNC13A, USP44, WDHD1, WDR62, ZDHHC22, ZWINT

Column: pone.0075682.s011.docx-0-HOXB9
Caption: and growing these cells in culture is described in greater detail in Supplemental Methods (**Text S1**)  Details of methods. (DOCX)  Click here for additional data file
Genes (22): ACTA1, AFP, ASCL1, B2M, CCK, CHRM2, EMX1, EMX2, FOXG1, FOXP2, GAD1, IFITM1, LHX2, MAP2, MYT1L, OTX2, POU5F1, SLC17A6, SOX2, SST, TBR1, TTR

Column: pone.0075682.s007.xls-Sheet0-2000-2013_Ingenuity_Systems_Inc_All_rights_reserved
Caption: complete list of genes enriched for these and other functions can be found in **Table S5**  Ingenuity Pathway Analysis (i). Ingenuity Pathway Analysis for genes that increased during transition from iPSCs to neurons.(XLS)  Click here for additional data file
Genes (1225): AAK1, AATF, ABCA1, ABCA2, ABCA3, ABCA8, ABCC9, ABHD6, ABLIM1, ABLIM2, ABR, ACKR1, ACKR3, ACP2, ACSL1, ACTL6B, ACTN4, ADAM10, ADAMTS18, ADAMTS9, ADCY7, ADCYAP1, ADGRB1, ADGRB2, ADGRB3, ADGRL3, AFAP1, AFF2, AFF3, AFF4, AFP, AGAP2, AGPAT3, AGTR1, AHDC1, AK1, AKAP6, AKT3, ALDH1A3, AMER2, AMOT, AMPH, ANGPT1, ANK2, ANK3, ANKRD29, ANKRD36, ANKRD44, ANKRD6, AP1M1, AP3B2, APBA1, APBA2, APBB1, APC2, APLP1, APOL6, APP, AR, ARFGAP3, ARFGEF2, ARHGAP24, ARHGAP29, ARHGDIB, ARHGDIG, ARHGEF12, ARHGEF17, ARHGEF25, ARHGEF3, ARHGEF6, ARID5B, ARL4C, ARMCX3, ARNT2, ARPC1A, ARPP21, ARRB1, ARRDC3, ARRDC4, ARX, ASAP2, ASB8, ASGR1, ASIC1, ASIC3, ASTN1, ASXL1, ASXL3, ATF2, ATN1, ATOH8, ATOSA, ATOSB, ATP2B2, ATP7A, ATP9A, ATR, ATRNL1, ATRX, ATXN1, AZGP1, B4GALNT1, BAALC, BACE1, BACH2, BAIAP3, BASP1, BBOF1, BBS2, BBS5, BCKDHB, BCL2, BCORL1, BDKRB2, BMERB1, BMI1, BMP5, BMPR2, BOC, BRCA2, BRD2, BRINP3, BRSK1, BRSK2, BSG, BSN, BTBD9, BTG2, C1QTNF7, C22orf42, C3orf62, C3orf70, C5, CA10, CABP7, CACNA1G, CACNB3, CACNG4, CADM1, CADM3, CADPS, CALCOCO1, CALY, CAMK1D, CAMK1G, CAMK2B, CAMK2D, CAMK4, CAMTA2, CAP2, CAPN2, CASKIN1, CASP3, CASR, CBFA2T2, CBFA2T3, CBL, CBX4, CBX8, CCDC146, CCDC3, CCDC50, CCL18, CCL2, CCND1, CCNG2, CCR5, CCSAP, CD1B, CD1C, CD209, CD28, CD3E, CD4, CD46, CD99L2, CDC42, CDC42EP4, CDH1, CDH10, CDH12, CDH18, CDH2, CDK17, CDK20, CDK4, CDK5R1, CDK5R2, CDKN1C, CDKN2D, CDON, CDX2, CEACAM1, CEBPA, CEBPB, CELF1, CELF2, CELF3, CELF4, CELF6, CEP112, CFAP43, CFAP44, CFL2, CFTR, CHD3, CHD9, CHGB, CHL1, CHN2, CHRD, CHRM2, CHST1, CHST3, CLDN1, CLDN5, CLDN7, CLEC16A, CLIP3, CLIP4, CLK1, CLK4, CLSTN1, CLTC, CNGB1, CNIH2, CNR1, CNRIP1, CNTFR, CNTN3, CNTN4, CNTN5, CNTNAP1, COL2A1, COL7A1, COLGALT2, CORO2B, CPE, CPEB2, CPED1, CPLANE1, CPLX2, CPNE2, CRAT, CRB1, CRIP2, CRK, CRKL, CRMP1, CRTC1, CRTC3, CRYAB, CRYL1, CSAD, CSDC2, CSF1R, CSF2, CSGALNACT2, CSRNP3, CST3, CTBP1, CTIF, CTNNB1, CTSC, CUL7, CUL9, CUX1, CUX2, CXCL12, CXCR2, CYBB, CYFIP2, CYLD, CYP26B1, CYP2E1, CYTH1, CYTH2, DAAM1, DACT3, DAZAP2, DBNL, DCAF7, DCC, DCHS1, DCLK1, DCLK2, DCN, DCT, DCX, DDC, DDHD2, DENND2A, DENND5B, DHCR24, DIABLO, DICER1, DIO3, DIP2C, DIRAS1, DIRAS2, DISC1, DKK3, DLG4, DLGAP4, DLK1, DLX1, DLX2, DMD, DMPK, DMRTA2, DMTN, DMXL2, DNAAF9, DNAH1, DNAJB2, DNAJC12, DNAJC6, DNALI1, DNM1, DNM3, DOCK1, DOCK10, DOCK2, DOCK7, DOK5, DOK6, DOP1B, DPF3, DPP10, DPYD, DPYSL4, DPYSL5, DRC1, DRD2, DRD3, DTX1, DUSP1, DUSP10, DUSP18, DUSP3, DUSP4, DUSP5, DUSP8, DYNC1H1, DYRK1B, DYRK3, E2F6, EBF2, EBF3, EBF4, EEF1A2, EFCAB12, EFCAB7, EFHC1, EFNA1, EFNA3, EFNB1, EFNB2, EFNB3, EGLN1, EIF4EBP1, ELMO1, ENC1, ENO1, EPB41L1, EPB41L3, EPHA3, EPHA4, EPHA5, EPHB3, EPM2AIP1, EPS8, ERBB4, ERG, ESRRA, EVI5L, EVL, FAIM2, FAM131A, FAM13C, FAM171B, FAS, FAT3, FBXL17, FBXL2, FCER1G, FCGR2A, FCHSD2, FER, FGF1, FGF14, FGF2, FGF9, FGFR3, FGFRL1, FHL1, FILIP1L, FKBP9, FLNA, FLNB, FNDC3A, FOS, FOXJ1, FOXP2, FOXP3, FOXP4, FRMD3, FRMD4A, FSTL5, FXYD6, FYN, FZD1, FZD10, GAB2, GABBR2, GABRA2, GABRG2, GAP43, GAS1, GAST, GBX2, GDF1, GDF10, GDI1, GFRA1, GFRA2, GLI1, GLI3, GNAO1, GNAZ, GNG11, GNG2, GNLY, GNRH1, GP1BB, GPM6A, GPR162, GPRASP1, GREM2, GRIA1, GRIA2, GRIA3, GRIK1, GRK4, GRK5, GRM2, GRM3, GRN, GSK3B, GSN, GSTA4, GSTM2, GSTM3, GTF2F2, GUCY1A1, GUCY1A2, GUCY1B1, H2AX, HCAR3, HCFC2, HCK, HCN3, HDAC6, HECTD4, HECW1, HERC1, HERC3, HEY1, HHAT, HIC1, HID1, HIP1R, HIPK2, HMGB1, HMGCLL1, HNF1A, HNF4A, HNRNPA2B1, HNRNPD, HOXA13, HOXA2, HOXA3, HOXB1, HOXB2, HOXB3, HOXB6, HOXB7, HOXB9, HPCAL1, HPCAL4, HSF4, HSP90AA1, HSPA12A, HSPE1, ID1, ID4, IDS, IER3, IER5L, IFI35, IFI44, IFIT5, IFITM3, IFNA2, IFNG, IFT81, IGF1, IGFBP2, IGFBP5, IKBKG, IKZF1, IL11RA, IL13, IL1A, IL1R1, IL1RN, IL3RA, IL6, ING4, INSR, IQGAP1, IQSEC1, IRF7, ITGA2, ITGB1, ITGB8, ITPKB, ITPRID2, JAK1, JAK2, JHY, JUN, JUND, KALRN, KAT5, KAT6A, KAT6B, KATNAL1, KAZN, KCNB1, KCNC1, KCND3, KCNH7, KCNIP4, KCNJ11, KCNK2, KCNQ3, KCTD12, KCTD7, KDM1A, KDM3A, KDM6B, KEAP1, KIDINS220, KIF1A, KIF21B, KIF26B, KIF3A, KIF5C, KIFAP3, KIFC2, KIFC3, KIRREL3, KIT, KITLG, KLC1, KLF12, KLF6, KLF7, KLHDC10, KLHDC8A, KLHL22, KLHL9, KMT2C, KMT2E, KREMEN1, KRT18, KRTAP5-1, LBH, LBX1, LCA5, LHFPL6, LHX2, LHX5, LIG4, LILRA4, LILRA5, LIMCH1, LITAF, LIX1L, LMTK1, LMX1A, LPIN1, LRP12, LRP1B, LRP2, LRRC4B, LRRC4C, LRRC7, LRRN2, LRRTM2, LSAMP, LTB, LTBP4, LUM, LYST, LZTS1, MAB21L1, MACROD2, MACROH2A2, MAD2L2, MAF, MAFB, MAGED1, MAGEH1, MAGEL2, MAML2, MAML3, MAMLD1, MAN2A2, MAP1A, MAP1B, MAP1LC3A, MAP2, MAP3K10, MAP3K7, MAP6, MAP7D1, MAPK1, MAPK11, MAPK12, MAPK13, MAPK7, MAPK8IP2, MAPK8IP3, MAPRE3, MAPT, MARCHF4, MARCKS, MARK4, MAST1, MAST4, MATCAP1, MATCAP2, MBD5, MBNL1, MBNL2, MBOAT2, MC1R, MCF2L, MDGA1, MDGA2, MECOM, MECP2, MEF2C, MEGF9, MEIS1, MEIS2, MEOX1, MEX3B, MGAT3, MGAT4A, MID1, MITF, MKRN3, MLC1, MLH1, MLLT11, MLLT3, MLLT6, MMS19, MN1, MNT, MOAP1, MOK, MORC4, MPP3, MRAS, MSRB3, MSX1, MSX2, MT-ATP6, MT-ATP8, MT-CO2, MT-CO3, MT3, MTCL2, MTMR3, MTMR6, MTNR1A, MTSS1, MTSS2, MTUS1, MUC4, MVB12A, MVB12B, MXD1, MXD4, MYB, MYCBP2, MYD88, MYO16, MYO5A, MYORG, MYT1L, NANOG, NAP1L5, NAV3, NBEA, NCAM1, NCKAP5, NCOA1, NCOA6, NDN, NDRG1, NDRG4, NDST3, NDST4, NEDD4L, NEDD9, NEGR1, NEK7, NEK9, NEURL1, NEUROD1, NEUROD6, NEUROG2, NEXMIF, NFASC, NFE2, NFKBIE, NGFR, NHERF1, NHS, NKD1, NLRP1, NOL4, NOTCH1, NPAS3, NPDC1, NPM1, NPR3, NR2F1, NR2F2, NR3C1, NR4A2, NR4A3, NRG1, NRIP1, NRN1, NRP1, NRSN2, NRXN2, NRXN3, NTN4, NTNG1, NTRK2, NTRK3, NUMBL, NUPR1, NXPH4, OAS3, ODF2, OGA, OLFM3, OPCML, OPHN1, OPRL1, OPTN, ORAI2, OTP, OTX1, P4HB, PACRG, PACS1, PACS2, PAF1, PAG1, PAK3, PAK5, PALM, PALMD, PAPOLA, PARD3B, PARP12, PARP6, PAWR, PCBP4, PCDH17, PCDH19, PCDHA2, PCDHA4, PCDHGB6, PCLO, PCSK2, PDE10A, PDE1C, PDE3A, PDE4A, PDE4B, PDE4D, PDE4DIP, PDGFB, PDIA2, PDX1, PDXK, PDZRN4, PEA15, PEG10, PHACTR3, PHC2, PHF2, PIANP, PIEZO2, PIK3R1, PIK3R3, PINK1, PITPNM1, PJA2, PKD1, PKIA, PKNOX2, PLAAT3, PLAGL1, PLCB1, PLCL1, PLCXD2, PLG, PLIN3, PLPPR2, PLXNA2, PLXNA3, PLXNA4, PLXNC1, PMS1, PMS2, PNKP, PNMA2, POLG, POP5, POU2F1, POU3F3, POU5F1, POU6F1, PPFIA2, PPFIA4, PPP1R14C, PPP1R15A, PPP2R5B, PPP3CC, PRDM2, PRICKLE4, PRKAR1A, PRKCA, PRKCE, PRKCI, PRKDC, PRKN, PRKX, PRMT2, PRNP, PROX1, PRR16, PRRT1, PRRX1, PSD, PSD2, PTK2B, PTPN11, PTPRD, PTPRM, PTPRN, PTPRN2, PTPRO, PYGO1, QSOX1, RAB11FIP1, RAB22A, RAB36, RAB3A, RAB6A, RAB6B, RAC1, RAD50, RAD51, RAE1, RAI1, RALGDS, RALGPS1, RALYL, RARA, RASA4, RASSF1, RB1, RBFOX2, RBM5, RBMS3, RCAN2, RCOR1, REEP1, RELN, REST, REV3L, RFTN2, RGCC, RGL1, RGS12, RGS4, RGS5, RHOA, RHOBTB1, RHOBTB2, RHOBTB3, RILPL1, RIMS1, RIN2, RIPK1, RND3, RNF103, RNF144A, RNF146, RNF150, RNF187, RNF19A, RPS6KA2, RPS6KL1, RSPO2, RTN1, RUFY2, RUNDC3A, RUNDC3B, RUSC2, RUVBL2, RXRA, S1PR1, S1PR3, SAMD10, SARM1, SATB1, SBDS, SCD5, SCN2A, SCN3A, SCN3B, SCUBE3, SDC3, SDK1, SEC31B, SEMA3C, SEMA4F, SEMA4G, SEMA6C, SEPTIN5, SEPTIN6, SERPINB1, SERTAD2, SERTAD4, SETBP1, SETD7, SEZ6L, SFRP4, SFXN3, SGCD, SGIP1, SGK1, SH2D3C, SH3BP5, SH3GLB1, SH3RF3, SHANK1, SHANK3, SHC2, SHC4, SIAH1, SIN3B, SIPA1L2, SIRT2, SIRT6, SLC12A5, SLC17A6, SLC1A2, SLC1A4, SLC29A4, SLC40A1, SLC46A3, SLC4A5, SLC5A7, SLC8A1, SLIT1, SLIT2, SLIT3, SLITRK1, SLITRK5, SLITRK6, SMAD3, SMAD9, SMARCA4, SMARCD3, SMPD1, SMPD2, SMPD3, SMYD2, SNAI2, SNAP25, SNAP91, SNCAIP, SNPH, SNX1, SNX2, SNX29, SNX32, SOAT2, SOBP, SORBS2, SORCS3, SOS2, SOX1, SOX2, SOX5, SOX6, SOX9, SP110, SPA17, SPEF2, SPHK1, SPIRE1, SPN, SPNS2, SPOCK1, SPOCK2, SPOCK3, SPON2, SPTBN1, SPTBN4, SRCIN1, SRF, SRGAP1, SRR, SST, ST3GAL1, ST3GAL3, ST3GAL5, ST8SIA1, ST8SIA2, STAT3, STAT4, STK32B, STK40, STMN2, STMN4, STX12, STX1A, STX4, STXBP1, SUN2, SUZ12, SV2C, SVOP, SYN1, SYNE1, SYNJ1, SYP, SYT11, SYT4, TAC1, TAF10, TAF6, TAF7, TAL1, TAOK3, TBC1D9, TBP, TBX15, TBXT, TCEAL1, TCEAL7, TCF12, TCF3, TDRD7, TENM2, TENM4, TENT5A, TERF2, TERF2IP, TESK1, TET2, TFF1, TGFB1, TGFB2, THBS3, THRA, THRB, TIMP3, TINF2, TK2, TLK1, TLR1, TMEFF2, TMOD2, TMTC2, TMX4, TNC, TNF, TNFAIP1, TNFAIP3, TNRC18, TOM1L2, TOMM40, TOX4, TP53, TP53INP2, TP63, TPBG, TPPP, TRAF3, TRAF6, TRAPPC9, TRH, TRIM14, TRIM2, TRIM28, TRIM69, TRIM9, TRIO, TRO, TRPS1, TRRAP, TSG101, TSHZ1, TSHZ2, TSHZ3, TSPAN7, TSPOAP1, TTBK1, TTC28, TTC3, TTLL1, TTLL11, TUBA1A, TUBB2A, TUBB4A, TWIST1, TWIST2, TXNIP, UBA7, UBE2J1, UBE2L6, UBE2QL1, UBQLN1, UGCG, ULK2, UNC5C, USP11, USP3, USP30, USP47, VAMP2, VASH1, VCAM1, VCL, VCP, VDAC1, VEGFC, VEGFD, VIM, VPS13C, VPS28, VPS37A, VPS37B, VPS37C, VPS37D, VPS9D1, VSTM2L, WDR17, WDR5, WIPF1, WLS, WNT11, WNT5B, WNT8B, WSB1, XPA, XRCC4, XRCC5, XRCC6, XRN1, YAF2, YPEL5, YWHAE, YWHAG, ZBTB18, ZBTB20, ZBTB22, ZBTB4, ZDHHC1, ZEB1, ZFHX3, ZFHX4, ZFP36, ZFP36L1, ZFPM2, ZHX1, ZHX3, ZIC1, ZIC4, ZKSCAN1, ZMAT1, ZMIZ1, ZMYND11, ZNF148, ZNF217, ZNF25, ZNF251, ZNF285, ZNF491, ZNF516, ZNF521, ZNF536, ZNF555, ZNF703, ZNF711, ZNF713, ZNF804A, ZNF83, ZSWIM6

Column: pone.0075682.s007.xls-Sheet0-Unnamed_2
Genes (922): AAK1, ABCA2, ABCA3, ABCA8, ABCC9, ABHD6, ABLIM2, ABR, ACKR1, ACKR3, ACSL1, ACTL6B, ADAMTS18, ADAMTS9, ADCYAP1, ADGRB1, ADGRB2, ADGRB3, ADGRL3, AFAP1, AFF2, AFF3, AFF4, AGAP2, AGPAT3, AHDC1, AK1, AKAP6, AKT3, AMER2, AMOT, AMPH, ANGPT1, ANKRD29, ANKRD36, ANKRD44, ANKRD6, AP1M1, AP3B2, APBA1, APBA2, APBB1, APC2, APLP1, ARFGAP3, ARHGAP24, ARHGAP29, ARHGDIG, ARHGEF12, ARHGEF17, ARHGEF25, ARHGEF3, ARID5B, ARL4C, ARMCX3, ARNT2, ARPP21, ARRDC3, ARRDC4, ARX, ASAP2, ASB8, ASGR1, ASIC1, ASIC3, ASTN1, ASXL1, ASXL3, ATN1, ATOH8, ATOSA, ATOSB, ATP2B2, ATP7A, ATP9A, ATRNL1, ATXN1, B4GALNT1, BAALC, BACE1, BACH2, BAIAP3, BASP1, BBOF1, BBS2, BBS5, BCKDHB, BCL2, BCORL1, BMERB1, BMI1, BMP5, BMPR2, BOC, BRINP3, BRSK1, BRSK2, BSN, BTBD9, BTG2, C1QTNF7, C22orf42, C3orf62, C3orf70, C5, CA10, CABP7, CACNA1G, CACNB3, CACNG4, CADM1, CADM3, CADPS, CALCOCO1, CALY, CAMK1D, CAMK1G, CAMK2B, CAMK2D, CAMK4, CAMTA2, CAP2, CAPN2, CASKIN1, CBFA2T2, CBFA2T3, CBX4, CBX8, CCDC146, CCDC3, CCDC50, CCNG2, CCSAP, CD99L2, CDC42EP4, CDH10, CDH12, CDH18, CDH2, CDK17, CDK20, CDK5R1, CDK5R2, CDKN1C, CDKN2D, CDON, CELF2, CELF3, CELF4, CELF6, CEP112, CFAP43, CFAP44, CFL2, CHD3, CHD9, CHGB, CHL1, CHN2, CHRD, CHRM2, CHST1, CHST3, CLDN5, CLEC16A, CLIP3, CLIP4, CLK1, CLK4, CNGB1, CNIH2, CNR1, CNRIP1, CNTFR, CNTN3, CNTN4, CNTN5, CNTNAP1, COL2A1, COLGALT2, CORO2B, CPE, CPEB2, CPED1, CPLANE1, CPLX2, CPNE2, CRAT, CRB1, CRIP2, CRMP1, CRTC1, CRTC3, CRYL1, CSAD, CSDC2, CSGALNACT2, CSRNP3, CST3, CTIF, CUL7, CUL9, CUX2, CYFIP2, CYP26B1, CYP2E1, CYTH1, CYTH2, DAAM1, DACT3, DAZAP2, DBNL, DCAF7, DCC, DCHS1, DCLK2, DCN, DCT, DCX, DDC, DDHD2, DENND2A, DENND5B, DIO3, DIP2C, DIRAS1, DIRAS2, DKK3, DLG4, DLGAP4, DLK1, DLX1, DLX2, DMD, DMPK, DMRTA2, DMTN, DMXL2, DNAAF9, DNAH1, DNAJB2, DNAJC12, DNAJC6, DNALI1, DNM1, DNM3, DOCK10, DOCK7, DOK5, DOK6, DOP1B, DPF3, DPP10, DPYD, DPYSL4, DPYSL5, DRC1, DRD2, DTX1, DUSP1, DUSP10, DUSP18, DUSP4, DUSP8, DYRK1B, EBF2, EBF3, EBF4, EEF1A2, EFCAB12, EFCAB7, EFHC1, EFNA3, EFNB1, EFNB2, EFNB3, EGLN1, ELMO1, ENC1, EPB41L1, EPB41L3, EPHA3, EPHA5, EPHB3, EPM2AIP1, EPS8, ERBB4, EVI5L, EVL, FAIM2, FAM131A, FAM13C, FAM171B, FAT3, FBXL17, FBXL2, FCHSD2, FER, FGF14, FGF9, FGFRL1, FHL1, FILIP1L, FKBP9, FNDC3A, FOXJ1, FOXP2, FOXP4, FRMD3, FRMD4A, FSTL5, FXYD6, FYN, FZD1, FZD10, GAB2, GABBR2, GABRA2, GABRG2, GAP43, GAS1, GDF1, GDF10, GDI1, GFRA1, GFRA2, GLI3, GNAO1, GNAZ, GNG11, GNG2, GP1BB, GPM6A, GPR162, GPRASP1, GPRASP2, GREM2, GRIA1, GRIA2, GRIA3, GRIK1, GRK4, GRK5, GRM2, GRM3, GSTA4, GSTM2, GSTM3, GUCY1A1, GUCY1A2, GUCY1B1, HCFC2, HCN3, HDAC6, HECTD4, HECW1, HERC1, HERC3, HEY1, HHAT, HID1, HIP1R, HIPK2, HMGCLL1, HOXA2, HOXA3, HOXB2, HOXB3, HOXB6, HOXB7, HOXB9, HPCAL1, HPCAL4, HSF4, HSPA12A, ID4, IDS, IER5L, IFI44, IFIT5, IFT81, IL11RA, ING4, IQSEC1, ITGB8, ITPKB, ITPRID2, JAK1, JAK2, JHY, JUN, JUND, KALRN, KAT6A, KAT6B, KATNAL1, KAZN, KCNB1, KCNC1, KCND3, KCNH7, KCNIP4, KCNK2, KCNQ3, KCTD12, KCTD7, KDM3A, KDM6B, KIDINS220, KIF21B, KIF26B, KIF3A, KIF5C, KIFAP3, KIFC2, KIFC3, KIRREL3, KLC1, KLF12, KLF6, KLF7, KLHDC10, KLHDC8A, KLHL22, KLHL9, KMT2C, KMT2E, KREMEN1, KRTAP5-1, LBH, LCA5, LHFPL6, LHX2, LIG4, LIMCH1, LIX1L, LMTK1, LMX1A, LPIN1, LRP12, LRP1B, LRP2, LRRC37A3, LRRC4B, LRRC4C, LRRC7, LRRN2, LRRTM2, LSAMP, LTBP4, LUM, LYST, LZTS1, MAB21L1, MACROD2, MACROH2A2, MAF, MAFB, MAGED1, MAGEH1, MAGEL2, MAML2, MAML3, MAMLD1, MAN2A2, MAP1A, MAP1B, MAP1LC3A, MAP2, MAP3K10, MAP6, MAP7D1, MAPK11, MAPK8IP2, MAPK8IP3, MAPRE3, MAPT, MARCHF4, MARCKS, MAST1, MAST4, MATCAP1, MATCAP2, MBD5, MBNL1, MBNL2, MBOAT2, MC1R, MCF2L, MDGA1, MDGA2, MECOM, MECP2, MEF2C, MEGF9, MEIS1, MEIS2, MEOX1, MEX3B, MGAT3, MGAT4A, MID1, MKRN3, MLC1, MLLT11, MLLT3, MLLT6, MN1, MOAP1, MOK, MORC4, MPP3, MRAS, MSRB3, MSX1, MSX2, MT-ATP6, MT-ATP8, MT-CO3, MTCL2, MTMR3, MTMR6, MTSS1, MTSS2, MTUS1, MVB12B, MXD1, MXD4, MYCBP2, MYO16, MYO5A, MYORG, MYT1L, NAP1L5, NAV3, NBEA, NBPF15, NCAM1, NCKAP5, NCOA1, NCOA6, NDN, NDRG1, NDRG4, NDST3, NDST4, NEDD9, NEGR1, NEK7, NEURL1, NEUROD1, NEUROD6, NEUROG2, NEXMIF, NFASC, NGFR, NHS, NKD1, NLRP1, NOL4, NPAS3, NPDC1, NPR3, NR2F1, NR2F2, NR4A2, NR4A3, NRG1, NRIP1, NRN1, NRP1, NRSN2, NRXN2, NRXN3, NTN4, NTNG1, NTRK2, NTRK3, NUMBL, NXPH4, ODF2, OLFM3, OPCML, OPHN1, OPRL1, OPTN, ORAI2, PACRG, PACS1, PACS2, PAG1, PAK3, PAK5, PALM, PALMD, PARD3B, PARP6, PCBP4, PCDH17, PCDH19, PCDHA2, PCDHA4, PCDHGB6, PCLO, PCSK2, PDE10A, PDE1C, PDE3A, PDE4B, PDE4D, PDE4DIP, PDIA2, PDZRN4, PEA15, PEG10, PHACTR3, PHC2, PHF2, PIANP, PIEZO2, PIK3R1, PIK3R3, PINK1, PITPNM1, PJA2, PKD1, PKIA, PKNOX2, PLAGL1, PLCB1, PLCL1, PLCXD2, PLPPR2, PLXNA2, PLXNA3, PLXNA4, PLXNC1, PNMA2, POU3F3, POU6F1, PPFIA2, PPP1R14C, PPP1R15A, PPP2R5B, PPP3CC, PRDM2, PRICKLE4, PRKAR1A, PRKCE, PRKN, PRMT2, PRR16, PRRT1, PRRX1, PSD, PSD2, PTPRD, PTPRM, PTPRN, PTPRN2, PTPRO, PYGO1, RAB22A, RAB36, RAB3A, RAB6A, RAB6B, RAI1, RALGDS, RALGPS1, RALYL, RARA, RASA4, RBFOX2, RBM5, RBMS3, RCAN2, REEP1, RELN, REV3L, RFTN2, RGCC, RGL1, RGS12, RGS4, RHOBTB1, RHOBTB2, RHOBTB3, RILPL1, RIMS1, RIN2, RNF103, RNF144A, RNF146, RNF150, RNF187, RNF19A, RPS6KA2, RPS6KL1, RSPO2, RTN1, RUFY2, RUNDC3A, RUNDC3B, RUSC2, S1PR1, S1PR3, SAMD10, SARM1, SCD5, SCN2A, SCN3A, SCN3B, SCUBE3, SDC3, SDK1, SEC31B, SEMA3C, SEMA4F, SEMA4G, SEMA6C, SEPTIN5, SEPTIN6, SERTAD2, SERTAD4, SETBP1, SETD7, SEZ6L, SFXN3, SGCD, SGIP1, SH2D3C, SH3BP5, SH3GLB1, SH3RF3, SHANK1, SHANK3, SHC2, SHC4, SIPA1L2, SIRT2, SLC12A5, SLC17A6, SLC1A2, SLC1A4, SLC29A4, SLC40A1, SLC46A3, SLC4A5, SLC5A7, SLC8A1, SLIT1, SLIT2, SLIT3, SLITRK1, SLITRK5, SLITRK6, SMAD3, SMAD9, SMARCD3, SMPD1, SMPD3, SMYD2, SNAI2, SNAP25, SNAP91, SNCAIP, SNPH, SNX29, SNX32, SOBP, SORBS2, SORCS3, SOS2, SOX1, SOX5, SOX6, SOX9, SPA17, SPEF2, SPIRE1, SPNS2, SPOCK2, SPOCK3, SPON2, SPTBN4, SRCIN1, SRGAP1, SRR, SST, ST3GAL1, ST3GAL3, ST3GAL5, ST8SIA1, ST8SIA2, STAT4, STK32B, STK40, STMN2, STMN4, STX12, STX1A, STXBP1, SUN2, SV2C, SVOP, SYN1, SYNE1, SYNJ1, SYP, SYT11, SYT4, TAC1, TAOK3, TBC1D9, TBX15, TCEAL1, TCEAL7, TENM2, TENM4, TENT5A, TERF2IP, TESK1, TET2, TGFB2, THBS3, TK2, TMEFF2, TMOD2, TMTC2, TMX4, TNFAIP1, TNRC18, TOM1L2, TP53INP2, TPBG, TPPP, TRAF3, TRAPPC9, TRH, TRIM2, TRIM69, TRIM9, TRIO, TRO, TRPS1, TSHZ1, TSHZ2, TSHZ3, TSPAN7, TSPOAP1, TTBK1, TTC28, TTC3, TTLL1, TTLL11, TUBA1A, TUBB2A, TUBB4A, TWIST1, TXNIP, UBE2J1, UBE2QL1, ULK2, UNC5C, USP11, USP3, USP30, USP47, VAMP2, VASH1, VEGFC, VEGFD, VIM, VPS13C, VPS37D, VPS9D1, VSTM2L, WDR17, WIPF1, WLS, WNT11, WNT5B, WNT8B, WSB1, XPA, XRN1, YAF2, YPEL5, ZBTB18, ZBTB20, ZBTB22, ZBTB4, ZDHHC1, ZEB1, ZFHX3, ZFHX4, ZFP36L1, ZFPM2, ZHX1, ZHX3, ZIC1, ZIC4, ZKSCAN1, ZMAT1, ZMIZ1, ZMYND11, ZNF148, ZNF25, ZNF251, ZNF285, ZNF491, ZNF516, ZNF521, ZNF536, ZNF555, ZNF703, ZNF711, ZNF713, ZNF804A, ZNF83, ZSWIM6

Column: pone.0075682.s009.xls-Sheet1-gene_symbol
Caption: 54 expressed at a lower level in the T-iPSCs; 9 expressed at higher levels, **Table S7**  Differentially expressed genes: T-iPSCs vs F-iPSCs. Differentially expressed genes in neurons derived from T-iPSCs and F-iPSCs in descending order of significance.(XLS)  Click here for additional data file
Genes (300): ABHD6, ACKR3, ACSBG1, ADAM11, ADAMTS17, ADAMTS18, ADARB1, ADCY1, ADGRL3, ADGRV1, ADISSP, ADRA1A, ANKRD29, ANKRD6, ARHGDIB, ARX, ASCL1, ASIC2, ATP1A2, ATP2B1, ATP8A2, BARHL2, BCL11B, BHLHE22, BTG2, C2orf72, C5orf58, CA14, CACNA2D3, CALB2, CCDC3, CCNB1, CCND1, CDCA7L, CELF2, CELSR2, CEP120, CFAP251, CHL1, CHRFAM7A, CHURC1-FNTB, CLDN5, CLEC3A, CLMP, CMBL, CNGA3, CNTN3, CNTN4, CNTNAP2, COL13A1, COTL1, CPA5, CRLF1, CRYGC, CRYGD, CYYR1, DAB1, DCHS2, DCT, DLK1, DLL1, DMD, DMRT3, DMRTA2, DNAJC25-GNG10, DPPA4, DSCAM, EDNRB, EFCC1, EGF, EGLN3, EOMES, EPHA7, FAM13C, FAM167A, FAM181A, FEZF2, FFAR4, FGD5, FLRT3, FNDC9, FOXP1, FOXP2, FRZB, FSTL4, GABBR2, GABRR1, GAD1, GAD2, GATM, GBX2, GCNT1, GIPR, GMNC, GNG11, GPRIN2, GREM2, GRID2, GRM3, GSX1, HAP1, HELZ2, HEYL, HLA-A, HLA-C, HOXA4, HOXA5, HOXA6, HOXA7, HOXA9, HOXB5, HOXB6, HOXB7, HOXB8, HOXB9, HOXC4, HOXC6, HOXC8, HOXC9, HOXD3, HOXD4, HS3ST3B1, HS6ST1, ID1, IL13RA2, IL1RAPL1, INHBB, IRS4, IRX1, IRX2, ITGB8, JAG1, JAM2, KCNC3, KCNQ3, KLF10, KLF4, KLF7, KLHL14, KLHL4, LAMP5, LBX1, LGR5, LHFPL3, LHX2, LMX1A, LPGAT1, LRFN5, LRP1B, LRRC37A3, LRRC8B, LRRN1, LRRTM2, LYPD1, LYSMD3, MAF, MAL, MALT1, MAN2C1, MAST4, MDGA1, MEF2C, MEGF10, MGST1, MYCN, NDNF, NDUFA7, NECAB1, NECAB2, NEK7, NELL2, NEUROD6, NKX2-1, NLGN4Y, NOL4, NOTCH1, NPPC, NRIP3, NTF3, NTRK2, NTS, OPRM1, OTX1, PARP12, PAX2, PAX3, PAX8, PCDH15, PCSK1, PDE1B, PDE3A, PDE9A, PDLIM3, PEX6, PHOX2A, PLA2G4A, PLAGL1, PLD5, PLEKHG2, PLXNA2, POU4F1, PRAG1, PRDM13, PRICKLE1, PRIMA1, PRKCD, PRKD3, PROK1, PROM1, PTCH1, PTPRG, PTPRO, PTPRZ1, QPCT, RAB27B, RAB38, RBP4, REC8, RFTN2, RGCC, RGMA, RGS4, RGS8, RHPN2, RNF152, RNF182, RORB, RPS12, RRAGD, RSPO2, RTL1, SALL1, SALL4, SAMD5, SCD5, SCUBE2, SEMA3E, SEMA5B, SH3BP4, SH3BP5, SKOR1, SLC15A4, SLC24A4, SLC27A2, SLC2A13, SLC30A3, SLC32A1, SLC5A3, SLC5A7, SLC6A1, SLC6A5, SLCO3A1, SLITRK2, SORCS3, SOX21, SOX3, SP9, SPOCK2, SPRR2F, SPSB4, ST3GAL1, STK38L, SV2B, SYT14, TAC1, TACR1, TAFA5, TAP1, TBR1, TCF7L1, TESC, TFAP2A, THEMIS2, TKTL1, TM4SF1, TMEM132C, TMEM132D, TMEM47, TPBG, TRAK2, TRH, TRPC4, TSPAN11, TTR, TUNAR, VAT1L, VIP, VIPR2, VLDLR, VSTM2L, VXN, WNT7A, WNT7B, WNT8B, WSCD1, ZBTB16, ZFY, ZNF488, ZNF516, ZNF703
